Source: Rummagene, which extracts columns of genes from supplementary tables. Genes are given as human symbols even where the study used another organism, and not in the table's order.

Genes (1631): SMC6 CD74 NOL3 VPS13D RGS5 MCL1 TCF21 DIPK2A NCK2 KMT5A TMED10 TYMP MX1 SVBP EXOSC6 ITGAV BGN MAGEF1 ANP32A C6orf89 PITPNC1 LRRC32 FMC1 RAB5IF S100A10 TCEAL4 SPOP DYNC1H1 CCT2 HES4 LDB3 MRNIP NHERF2 NDUFA12 MRPL15 C1QTNF6 SNRPD2 PTP4A2 CKB ZFP36L2 VEZF1 SLC25A5 SELENBP1 GLIPR2 DRAP1 PPA1 EGR3 HDDC2 SMTN MCAM SOCS2 MDFIC MFAP4 SSBP1 ECHDC2 POLR2J3 SYNE1 SBDS PDZD11 UROS PDGFRB MAF CCT8 EZR CD248 PFN1 ZEB1 MDH2 WIPI1 COL18A1 ROCK1 MAT2A IFI44 PLS3 PSMB4 ABHD17A ZNHIT1 RTF1 SSR2 PINK1 PLAC9 NACA MXI1 APRT MMP11 DUSP5 FBLN1 CPM SWAP70 COMMD7 IFI16 LAPTM4B SLC75A1 SET PDE4C SEC61B PPP1R7 CHST2 ACTR10 MOB2 DYNLT1 MARCKSL1 ZNF428 CSRP1 AK6 KDELR2 PSMD7 PDE5A OSBPL1A TRIR NXN EVA1B OCIAD1 ITGBL1 SDHB HBEGF EPN2 TRIB1 SSB ZNF385A SSU72 FXYD1 FAM53C SPATS2L GATA2 TGFB1I1 TUBB NDUFA13 TSPYL2 PPM1G EGFR PLPP3 PTEN MRGPRF MYLK VSIR METTL15 ANGPT2 GSTO1 LPL TMEM100 DNAJC15 ROCK2 FHOD1 SERTAD1 XRCC6 ADM ITM2C GADD45G MAP1LC3B TRIM44 METTL9 PTPRE FURIN ELOC FOXS1 GPRC5C ALKBH7 DNAJA1 CSNK1E OLFML2A YPEL3 HNRNPA0 PRSS23 ING1 CWF19L2 HES1 NOP53 GLRX3 IFITM1 COL5A2 GIPC1 LTAP1 GADD45B NTRK3 CPED1 PDLIM7 YWHAB HAT1 POLD4 GALNT18 SPCS3 CTHRC1 SH3KBP1 AEBP1 NR4A2 NTAN1 MDK CREM COPS5 BCAM LIMS2 CDKN2D EMP2 COL1A2 ANXA5 NDUFB1 PCSK7 RABAC1 LINGO1 ARHGAP29 SERPINF1 CAMTA1 KIFBP DNAJB1 COPZ2 SRGAP1 SF3B6 SLC52A2 CRYAB CLIC1 ARC CFI SUB1 RAN PDLIM2 LTBP1 S100A11 HEXIM1 SPARC C22orf39 MCRIP1 NID2 SRRM1 SLC2A4RG LAMP2 PCYOX1 LYPLA1 TRADD C11orf58 ENTR1 BMERB1 CAMK2G GLRX5 F2R PPP1R14B ATF4 ESRRA TMEM256 KMT2C MRPL47 MXRA7 VDAC1 REL RRP36 MSRB2 IFNGR2 CLEC11A KMT5B RND3 EFNA1 KLK3 FJX1 C1orf122 LAMC3 GPR4 PGP RER1 SNRPN IGFBP7 FHL2 PLEKHG2 PHC2 NFKBIA ZIC1 KIAA1191 LRRC10B SOD2 ITM2B HRH2 NDRG2 IGFBP2 ITPA A2M CTSA RCN3 CACNA1C GNAI3 ANKRD28 IFT57 ITGA10 MRPL33 TUFM HYAL2 GNB1 PRKAR2B HNMT CCL2 C19orf53 KLF10 HGF CDC37L1 SERPINH1 LGALSL FAU PRKAR1A EIF2S2 ZC3HAV1 NME4 TMX3 SLC1A3 SRSF5 INSIG1 MGP COL6A1 MATR3 TMEM141 KIF22 NEXN CD36 HEBP2 ECI1 ERO1A TUBB4B AURKAIP1 LHFPL6 SEMA4A TNRC6B HNRNPD PGF ALDH3A2 THBS1 CCND1 MAZ NUDT1 PLCG2 CBX7 CXCL12 VPS28 UBE2R2 JUN BAG1 LGALS3 PAXX PBXIP1 DLX5 ADRA2A ABHD2 LDHA IFRD1 CLMN SEMA5A SON RTRAF TSNAX PEAK1 CEBPD NFIB PFN2 CTSK MYH9 MBD2 CYTH3 ADIRF LIMD2 LNPK MED8 LMCD1 CFAP298 POLR2F PTPRA SORBS1 ERP44 MAML2 NDUFB8 GRN PRRX2 BST2 SOCS3 NNMT AKAP9 ETS1 TSPAN3 FOXO3 SLC7A2 IER5L RILPL1 CELF2 CDS2 DLC1 NPNT PSMC2 UBE2Q1 RAB2A ZFYVE21 AHNAK CD59 SUN2 RGS3 NR4A3 GBP1 ANXA2 SPEG PUM3 PCOLCE PSMA5 THAP12 CARS2 RGCC FCGRT PIP5K1B GAPDH HOMER3 IFIT3 FAF1 IFIT2 ECE1 IRF2BP2 DMPK NELFB RGS16 ADAP2 TGFB1 ENC1 NDUFAF8 YPEL5 MRPL27 ST13 RBIS TIPIN LZTS1 YBX3 RFXANK PSMD9 AIMP2 CTTN FOXC2 CDV3 ARHGAP42 NUCB2 LYPD1 MEIS2 PDCD2 INAFM1 UBE2E3 IFI27L2 GABARAPL1 FOSL2 LDHB PSMA1 EPSTI1 UTP11 AZGP1 RBM39 NR2F6 SOD3 F3 CBX6 SSR4 APOLD1 RBMX RAC1 SMARCC2 CDKN1C ITPRIPL2 F10 EDNRA NDUFAB1 MPRIP DOCK8 DUSP1 CCT3 ACTG1 ELOVL1 PSME1 EMILIN1 DCN TMEM74B CDKN2C SVIP OSER1 PPP2CB PDE4DIP TESC CCDC80 TARDBP RSRP1 APCDD1 FHL3 LIMA1 TGFB3 PKN1 MT1X FOXD1 REEP3 CBX3 RAD23B TBX2 GNA11 PBX1 PPP1R35 HERPUD1 SELENOM CKS2 SLC12A2 MLEC PPDPF PDCD10 SPPL2A ENO1 LBH ENPEP SRSF9 MSN CCL4 HRAS BEX3 AKR1C3 TMBIM1 COL5A3 PSMC6 NPY1R GBP4 TMEM50B OAF PRDX3 JMJD1C B3GALT6 PDE8A NT5DC2 ATG101 GNB4 LIMS1 IFI35 NAA20 PSMD13 XRCC5 VCAN YBX1 LY6E SP100 TNS1 COL5A1 IRAK1 YTHDC1 PDIA3 TPT1 AIDA TMEM14A MKNK2 ORAI2 FAM20C CYBA GLUL RRAD KRT18 ZBTB38 AGT SIGIRR PLEKHH3 NPY DCAF13 HMGN1 STMP1 DHRS3 TMEM50A SYNE2 GJC1 KDELR3 BRI3 BATF3 AKT1 SNRPD3 SCML1 CDKN1B HNRNPU COMT TMEM205 HIC1 SRSF3 MT1M HCFC1R1 PSMB8 CMPK1 GPNMB SMDT1 DEGS1 CSNK1G2 CFH NDUFV2 EGFL6 ZFPM1 JAM3 ARID1B MICOS10 SMOC2 PPARG CALM2 PTN CIRBP RCN1 OAT MRPS34 NDUFB9 ESR1 PSMG2 KCNAB1 TFPI PCMT1 TNFRSF21 PTMA ENDOG ARID5A LAMTOR1 UBE2M NRGN KAZN SLC38A1 ERG28 FBN1 ANO1 MRPL55 FHL1 PDCD4 HLA-B SCPEP1 TWF2 CRIP1 MGAT4B PCP4 SRSF2 CDKN1A NINJ1 MIDN COPE PDGFA NDUFS3 ABCC9 VDAC3 MAP2K2 TRIM28 ATXN10 LOXL2 COL3A1 H2AZ1 CHLSN ENAH METRN RAMP1 PTH1R TIMM10 AP2S1 OAS1 NID1 SLC38A11 ARHGEF12 FHL5 BHLHE40 SMARCB1 EMP1 BRD2 MAX TM4SF1 DAAM2 DAD1 RASL11A MAP3K20 SRPRA WDR1 SPCS2 PPP1R12B ZBTB7A PRXL2C FAAP20 CLPP CCT5 ZFP36L1 NIPSNAP3A STAT2 DST AOPEP ECHS1 ARHGAP26 CD4 PSMB2 P4HA2 BLOC1S4 FXYD3 EFHD2 LMO4 MYO6 C1S MXRA8 SLC25A11 ELAVL1 CYSLTR2 COX7A2 TENT4B FDPS CHMP2A KCMF1 BAG3 BTG2 SLC2A4 SLC29A1 TCEAL1 RNPEPL1 HNRNPA3 LGI4 MEIS3 MTRFR DAP CDK2AP1 CZIB H3-3B CLTB SGCA DNAJC21 AP1S1 WFDC1 OR51E1 NIBAN2 CTDSPL P3H4 FOXC1 BTG1 TXNL1 CSRNP1 ZFAND5 TIMP1 MEST DOCK10 CCM2 HIKESHI CLTA BAZ1B C11orf96 ANXA6 CDKN2AIP MRPL57 GMFG SYDE1 FDX1 RNF187 BRD7 EIF4A2 ECM1 STX7 DKK3 NME1 CSDE1 ACTN1 SPRYD3 PTP4A3 PRMT1 CEBPB TCF15 LEPROT COMMD4 DES DDIT4 ITSN2 SUSD6 NKAPD1 CPNE2 SNRK SRA1 PEPD TEAD2 VAMP2 OSBPL9 ARMC10 TFG RGS2 TSC22D3 SEPHS1 ZBTB16 IER2 MID1IP1 PTGIR CMTM3 RASGRP2 MSX1 MAPKAPK2 PTGR1 SLC25A3 MESD MBD3 FOSB SRI XAF1 GTPBP6 TGM2 SYNGR2 CITED2 AKAP1 PDCD5 IER3IP1 DTX3 DENND2A ACTN4 PCNP UNC5B HAGH METTL26 SSTR2 SPON2 TCAF1 CAMK2N1 TMEM59 THOC7 SERPINE2 ARLN NOLC1 DCBLD2 CD44 LDOC1 NFE2L1 CCT6A SHFL MRC2 TBX3 SORBS2 MYG1 CCNI LPP FGF13 GPX8 KLF13 CD63 TCEAL9 TLE5 STK39 MT1G GALNT1 VMA22 TDO2 FRZB FKBP3 GPX3 GULP1 ANXA1 PKDCC PMEPA1 SDF2L1 HNRNPM TMBIM6 METRNL CCDC85B GSTT1 GTF2A2 P2RY14 JMJD6 DDIT3 ACACB CRIM1 PHF1 TXNDC9 ERP29 OSTC NOTCH1 MINDY2 MANF AMD1 DUS1L FYN CLU USP53 CCN2 MRPS12 S100A6 HLA-F LMAN2 TOMM40 PSMA2 SNRNP35 GOLIM4 MYL9 COX16 FLNA PSMC3 ACOT13 SLCO1C1 NUPR1 MX2 RERG TMCO1 MYL12A CHMP4B TAGLN2 PSME2 CXXC5 CRELD2 PPIC TACC1 GRK2 CTDNEP1 CHD2 ITGA1 MAP7D3 SNRPB JUNB COL4A2 SVIL GPAT2 CBX5 GPR20 TBC1D2B CPQ TMEM219 BLOC1S1 DNAJB4 USP2 XBP1 TMED1 TMSB4X CDC123 ENDOD1 UQCRFS1 ODF2L PSAP TKT TTLL7 PTPA VIM COPZ1 PSMA7 PGAM1 LARP7 ITGB1BP1 FRMD4B ARPC1B MYOCD MARCKS HNRNPR TM9SF3 C6orf62 TAP2 RUNX1 RCC1L YY1 KCNS3 KIRREL1 RAB13 CHCHD10 PCF11 HMGB2 SPRY4 CCPG1 ARHGDIA PGM5 C1QBP TMEM165 AGRN SIK1 RHOQ PLXDC1 NIBAN1 BOLA2B TIPARP JUND CXCL2 ADGRA2 ARID5B SEC22B PSMD14 PSMC5 TRMT112 FN1 ALDOA COTL1 ARPC5 COPB1 CISD1 GET3 H3-3A EIF3K GNAI2 SAFB2 ID2 NAMPT PSMA3 EMC7 PLCL1 EIF3E P3H1 RCAN2 ARL5A SLMAP MYO1B NFIA HLA-DRA PTGDS TPM1 NFIL3 COPRS TRA2B PTMS DAB2 NR4A1 YRDC TUSC1 CAMLG TWIST1 EGR2 HOXC9 CYGB BCLAF1 MSRB3 SKA2 ADGRF5 NET1 GYPC TMEM167A MT1A PANK2 MTPN CCNY COX4I2 CEP170 ERRFI1 ALYREF FAM228B GADD45GIP1 PPP1CA ARL3 CTSZ PSMC4 EBF2 CSKMT C5orf15 HLA-A MCFD2 TMEM109 ISG15 ZC3H12A SDHAF3 SEC11A IER5 TARS3 IGFBP5 MAFB TRA2A MGST3 ZNF358 C9orf78 GUCY1A1 ARHGAP5 CFL1 JAG1 FAM13C SELENOK APOE SIRAL2 PSMB1 PLP2 SH3BGRL3 RACK1 ZNF787 LRIG1 TSR3 ABCA5 FOXF1 PARK7 NMI N4BP2L1 UCHL3 CRISPLD2 COXFA4L2 SLC3A2 H4C3 EIF5 PPP4R3B PICALM CRTAP NPTN CCNH STK11 FKBP5 PSMB6 SH3GLB1 RDH14 GEM SPRY1 RANBP1 MRPL13 MFSD12 OAZ2 CAPNS1 PARP14 TUSC3 URI1 PON2 PRDX1 DEPP1 CLK1 B4GALT1 RBM27 ITIH5 ANKRD12 UFD1 C12orf57 NDUFA5 IRS2 CSRP2 UQCRQ FAM107B EHD1 EIF4A3 TALDO1 C1orf35 PLPPR2 ARL6IP1 HLA-E PCBD1 PLCB4 COX5A KRT10 PDE7B CCDC107 S1PR3 PSMD8 EMC2 HACD3 SHOC2 LYSMD2 TMEM204 BBLN UBE2D3 MTHFD2 NRARP CHD1 TNS2 NAA38 MT1F CPE RGS1 NASP CYB5R3 CNOT2 CHMP5 CDC42EP5 TIMP3 CAVIN1 PALM CSDC2 COX7A1 NXF1 GLS SMIM10L1 IL1R1 NUDT22 PRDX4 C1orf21 SLCO3A1 STAT1 UBB TXNL4A SRSF1 GNAS IFI6 PLSCR1 ZFP36 ASH1L RGN WIPI2 MT2A RSL24D1 PLTP PCNX4 EBPL AVPR1A TES PURA COPS9 SPTBN1 ADAM12 TPPP3 C1orf56 GNB2 EFEMP2 PPP1CB TOX4 COL1A1 TMSB10 NAB1 IFI44L COL6A2 KRTCAP2 VPS29 OSR2 TRAPPC2B CD99 NDUFS6 CCT7 UTRN ACP3 LUM PTPRS CD276 TOMM20 MECP2 AXL SLC25A6 PDXK ATF3 NDUFA11 TRIP10 MGAT5 ADH5 TOB2 TCIM ZFAND2A MRPL14 FZD7 ANGPTL1 RERGL ARL1 CFAP97 HSBP1 CLEC2B BZW1 CCL5 CACNB2 HLA-DRB1 ANGPTL4 CST3 SUSD2 PACSIN2 C5orf24 OLFML3 CCR10 MIF NSA2 ZPR1 PRDX5 EIF1 CD81 GGT5 DPM3 TGFBI GABARAP NAV1 H1-0 DPY19L2 SPRED1 TUBA1C PLAAT4 ARGLU1 RAB32 CAMK2D SEC14L1 FGF1 TSC22D1 ANAPC16 ARHGEF17 PSMA4 JADE1 RCN2 SDCBP SUCLG1 RNF24 MT1E ACTR2 C14orf119 DAZAP1 ITGB5 TMEM51 WSB1 VASP SOD1 EIF4A1 ADISSP CHCHD2 ISCA1 FMC1-LUC7L2 PRXL2A AIG1 LGALS1 CCDC102B EIF5B EIF3L MCTS1 STEAP4 BTBD6 COMMD6 SGCE TNS3 NRIP2 C2 TXNIP ERBIN SSBP4 JAK1 PLAT LMAN1 SNCG B2M NBDY BAX MACF1 RSBN1 CASC3 CAP2 ATP5MJ TNFAIP6 LAMP1 PGK1 HNRNPL PDHB CCN1 CADM1 CHCHD1 ANTKMT TOB1 TCEAL8 TMEM259 RPN2 BORCS7 FIBP OPTN OSTF1 ARHGEF7 CNBP COL6A3 PARD6G REX1BD MYLIP UBAC1 BCL7C ZMIZ1 CPPED1 SNX6 FOXF2 EIF4B SEC31A NAXE TAF10 MYL12B DECR1 ACTA2 GSK3A PDIA6 RFNG NFKBIZ PARM1 N4BP2L2 MAP4K4 RNH1 SRP54 EID2 ITGB1 CNN1 VEGFB PSMB3 TSPAN12 MPG LIN7A NR2F1 IFITM3 TCEAL3 EEF2 MAFG YIF1A DYNLL2 PABPC1 LAP3 CD9 NECTIN2 GRK3 USP34 CFAP36 EIF4H PRDM1 COXFA4 COX17 SIPA1 SAT1 RHOB SYNPO2 IRAG1 KCNE4 ZBTB20 IRF1 MYC SLFN5 WSB2 YIPF4 SRGN HDGF PRELID1 ARPC2 RHOC RSL1D1 RARRES2 TCF4 MICOS13 CNST NUDT5 ZNF331 SNF8 TAPBP PET100 IGFBP4 SELENOH B3GAT3 AOC3 IFNGR1 PDCD6 TMBIM4 PDK4 TMEM54 U2AF1 CDKL5 TUBA1B SLIT3 CSPG4 HLA-DPB1 SERPINI1 MVP ATOX1 PRPSAP1 GNG11 CSNK2B IFIT1 LMOD1 B4GALT2 VGLL4 BCAP29 FARP1 C12orf75 UACA TPGS1 SPARCL1 CCNL1 ARHGEF40 ABR FH SH2D3C TLE4 NFASC THY1 RAB21 C19orf25 PSMB5 DSTN TSPYL1 ITGA8 FGFR1 MORF4L2 VAMP5 C1orf52 RNF7 ARPC3 SNU13 PRNP SPECC1 DDOST PSMB9 TRAPPC4 C1orf198 POSTN IFI27 TIPRL DYNLT3 MRPL36 PSMC1 LURAP1L RNF152 FOS RNPS1 HPRT1 DAZAP2 NEDD9 EIF4E2 BASP1 C8orf33 TBX15 SOCS5 UAP1 MYDGF RRAGA EPHX1 PDCD7 GTF3C6 IKBIP BOP1 RTN4 MZT2B BOD1L1 RBPMS2 EPB41L1 TUG1 MYH11 SRP9 PPP1R15A RRBP1 ACTG2 PAICS KDELR1 DDX3Y SLC66A2 CA4 ENG C1orf54 OLFM2 SLC25A4 PDLIM3 KMT2B HADHB FABP5 CLDN4 UBALD2 LAMB1 EEF1B2 NTF3 EMP3 TUBA1A CTSC HTRA1 P4HB MAGED2 ARPC5L SRM SUSD5 DGKG KCNA5 CENPB RABL6 CALR COX7B STUB1 ETS2 KMT2E PLN APLP2 PGLS DDAH2 IL6 GRPEL1 RRAS HOXA10 ID1 EGR1 COPB2 TOMM7 UBE2L3 TENT5A GLRX SARAF LITAF REXO2 FAM114A1 ZC3H6 QKI EIF4G3 KCNJ8 PI15 HNRNPA1 ETV6 ARL4D SBSPON H1-10 CDC34 BEX4 TAF7 HAPSTR1 SAP30 SHC2 DNAJB9 EIF3B ECRG4 HPF1 NRDC ADAMTS1 ISL1 TXNDC17 FAM89B ISOC2 KLF4 DYNC1LI1 FAT1 S100A4 IGFBP6 MRPS22 PLK2 RECQL COBLL1 GTF3A ASAP2 GLA AKR7A2 LAMA4 ITGA7 HNRNPA2B1 MDH1 PHGDH GTF2I FGD4 FIBIN MSMB CLPTM1L EPHB6 MXD4 RAP2A CALU HM13 CXCR4 LSM8 NR2F2 TMOD3 IFT22 COX7C KHDRBS3 BCL3 COL4A5 RBPMS GUCY1B1 LGALS3BP WTIP COL4A1 NDUFB5 NSMCE3 PLEKHO1 CAV1 OLFML2B PLPP1 COX14 NTRK2 PPIB SYNM CDH11 DNAJC1 CHN1 FBXO32 CALM1 TPM4 PUF60 TMEM263 CNOT4 FAM50A
Column: thnov16p6803s5.xlsx-Pericytes-Unnamed_7

Paper: PMC13232435 (part 2 of 2)
